Paper: PMC12064129
Gene lists read by software from the paper's tables and supplementary files (Rummagene). Names were converted to human gene symbols, whatever the organism studied; row order is not kept.

Column: IANN_A_2495762_SM2374.pdf-0-Unnamed_0
Genes (40): A4GALT, ALG1, ALG13, ALG14, ALG3, ALG5, ALG6, ALG8, ALG9, B3GALT1, B3GALT6, B3GAT2, B3GAT3, B3GNT4, B3GNT5, B4GALNT1, B4GALNT4, B4GALT2, B4GALT3, B4GALT5, B4GALT7, CHPF, CHPF2, CHST1, CHST11, CHST12, CHST13, CHST14, CHST15, CHST2, CHST7, CHST8, CHSY1, CHSY3, CSGALNACT2, DPM2, EXT2, FKTN, FUT4, POFUT4

Column: IANN_A_2495762_SM2374.pdf-0-Upregulated_genes
Genes (39): FUT7, GAL3ST1, GAL3ST4, GALNT12, GALNT14, GALNT2, GALNT5, GBGT1, GCNT1, HAS1, HAS3, HS2ST1, HS3ST2, LFNG, MFNG, MGAT1, MGAT2, MGAT3, MGAT4B, MGAT5B, NDST1, NDST2, OGT, POFUT2, POMGNT1, RFNG, SLC35A1, SLC35B1, SLC35C1, SLC35D2, ST3GAL2, ST3GAL3, ST3GAL5, ST6GALNAC4, ST8SIA1, ST8SIA3, ST8SIA4, UGCG, UGGT2

Column: IANN_A_2495762_SM2374.pdf-0-Unnamed_1
Genes (39): ABO, ALG11, B3GALNT1, B3GALNT2, B3GALT2, B3GAT1, B3GNT8, B4GALNT2, B4GALNT3, B4GALT1, B4GALT6, C1GALT1C1, CHST3, CHST5, CHST6, DPM3, EXTL1, EXTL2, FUT1, FUT2, FUT3, FUT6, FUT9, GAL3ST2, GAL3ST3, GALNT11, GALNT3, POFUT3, ST3GAL4, ST3GAL6, ST6GAL1, ST6GALNAC2, ST6GALNAC3, ST6GALNAC5, ST8SIA2, ST8SIA5, ST8SIA6, UGT8, UST

Column: IANN_A_2495762_SM2374.pdf-0-Downregulated_genes
Genes (18): GALNT6, GALNT7, GCNT2, GCNT4, HAS2, HS3ST1, HS3ST3A1, HS3ST3B1, HS3ST5, HS6ST1, HS6ST3, MGAT4A, MGAT5, NDST3, NDST4, POMT1, SLC35A2, SLC35A3
